Paper: PMC12604057
Source: Rummagene, which extracts columns of genes from supplementary tables. Genes are given as human symbols even where the study used another organism, and not in the table's order.

Column: research.0979.f1.docx-0-Gene
Genes (7): GPX4 SLC40A1 SLC7A11 NOX1 ACSL4 TFRC PTGS2
